Paper: PMC11551356 (part 1 of 4)
Gene lists read by software from the paper's tables and supplementary files (Rummagene). Names were converted to human gene symbols, whatever the organism studied; row order is not kept.

Column: pnas.2404173121.sd04.xlsx-candidate_genes-ref_gene; pnas.2404173121.sd04.xlsx-candidate_genes-Wang_NDD
Genes (615): GRIN2A, HDAC2, ZNF215, SPTAN1, H1-4, GPR162, IQSEC2, MIDEAS, CEP85L, GATAD2B, KIF11, EXT1, FBXW7, ARHGEF33, ANKRD27, PLP1, KDM6B, AP5M1, VAMP2, ASIC3, CAPRIN1, SLC6A1, JPH3, TAF6, NR3C2, ARIH1, DNM1, SMARCB1, PHF12, ZMYND8, JAG1, TNPO2, CERT1, SYT1, ETF1, ATN1, LPAR1, ZNF740, ITPR1, SLC16A2, SLC18A3, RIF1, LDB1, NEXMIF, BRSK1, PBX1, FBXO28, CAMK2G, PHF21A, PCK2, PIK3R1, MAST1, PRKD1, CACNA1C, CAMTA1, FBXL22, CNOT3, ACVR2A, AUTS2, NXPE4, DPYSL5, UBTF, DDX6, PLEKHH2, HNRNPD, AMIGO1, SETD1A, GNAI1, GABRA1, SMARCD1, SKI, MIB1, MMGT1, CHD2, NIPBL, CTR9, MAPK8IP3, ATP1A3, PPP1CB, CDC42, ZNF292, PPP2R5D, PPP2R1A, KCND3, MEF2D, PTPRD, AFG3L2, TRIO, ZNF200, VCP, KAT6B, CSNK1E, MAP3K12, IK, NEUROG3, CGGBP1, NSD2, MARK2, NFATC4, SPRY1, ENOX1, PRPF8, SLC5A12, CYP27C1, CHAMP1, STON1-GTF2A1L, MEIS2, GABRB3, FOXRED1, CHD8, BICD2, ASXL2, PPM1B, NALCN, GPR4, SERPINB11, CUL3, ATP2B2, CHD3, ZFHX3, GLI3, ERF, CELF2, HECW2, KCNA1, NFIB, DCSTAMP, H2AC6, PCGF2, CLTC, OTX2, NR4A2, TNPO3, NTRK2, DEAF1, FBXO8, YY1, BRAF, PCBP2, PAK1, GNB2, SATB2, CCDC7, SPEN, H4C8, SMARCE1, DICER1, KIF2A, TM9SF4, PSMB2, BTBD16, STX1B, NPVF, GSK3B, AGO3, ARCN1, FGFR3, KANSL1, CBX5, KCNK9, DYRK1A, SPTBN1, KCNMA1, ARF3, CRIM1, DYNC1H1, TCF7L2, MAP3K7, CACNA1E, PUM3, KMT2E, EZH2, KIF5C, AP1G1, MCM6, HK1, FREM3, WDFY3, PRKCE, SF3B2, CDK8, KLHL25, TRRAP, KCNB1, ARHGAP35, PRKAR1B, HHATL, GLYR1, PTPN11, SMC1A, MBD5, HSD17B10, GFAP, SMC3, H4C11, KCNQ3, UGGT2, KMT2D, GRIN1, CDC42BPB, MTIF2, PSMC5, TLK2, DLG4, UPF3B, MED13, MAP2K1, TUBGCP4, HMGXB3, NSD1, MAVS, SPAST, ZBTB18, EEF1A2, ASH1L, CSNK2A1, WDFY4, PUF60, PDHA1, CHD7, LEO1, LRP10, GABRB2, CBLL1, TMEM106B, TXLNG, MTOR, DNAH14, TBR1, UNC80, PALD1, SRP54, MFN2, TBCEL, DLL1, PRDM10, FOXP1, PCDH19, ARID1B, SYNGAP1, MPHOSPH10, SCN1A, LOXHD1, COL3A1, CDKN2AIP, PLAU, MYO1E, PPP2R2B, NFIA, ARID4A, EHMT1, SLC19A3, RYR2, C14orf39, HDAC4, CDH24, KDM5C, CLCN4, CEP295, SF3B1, YWHAG, CACNA1A, MYT1L, XPO1, KDM3B, KCNE2, CAMK4, PSMD12, PIEZO2, LRRD1, H1-3, PRKD3, GNAS, PLCG2, SENP2, NWD2, PYDC2, TRIP12, ODC1, MRPS12, ARF1, RORB, OR5K4, TNRC6B, PLAG1, ZNF438, INPP5K, CDK13, LMBRD2, ARHGEF25, MED13L, OGT, TBL1XR1, CPA6, AFF3, ARHGEF9, FOXP2, WDR37, DPF2, NONO, COL6A1, CBL, EML6, SET, FBXO11, CTNNA2, RAC1, MARCHF4, KMT5B, WDR45, TMEM165, GATA3, CSNK2B, TRPC4, PHC3, CENPU, RPS6KA3, GDI1, IZUMO1, RAB5C, GLRA1, ZBTB34, RTF1, CASK, KAT6A, SCN8A, TAOK1, TCF12, QRICH1, TFAP2B, FRA10AC1, FAM149B1, RALA, FUT7, GRIA1, PAFAH1B1, EFTUD2, SMARCC2, PAPSS2, CREBBP, ANKRD40, DDB1, ZYG11A, RNF17, C3AR1, RFX3, SLC39A8, PPFIBP2, SCN2A, ZFAT, SLC2A1, CPZ, NDUFB11, MEF2C, ASXL1, WDR26, G3BP2, PDCD5, SRPRA, FGFR1, TSC1, YES1, SNRNP200, KCNK3, UPF1, NF1, KDM4C, ADISSP, RIT1, PRPF18, MAPK1, SAMD9, TAB2, MN1, PTCH1, SLC39A12, SOS1, AGO1, SCN3A, MYOF, STAG1, USP7, ACTL6B, GET4, ANP32D, PSPH, ATP6V1A, DCAF10, POLR3B, PTCHD1, FGF12, MECP2, ADAM32, AKT1, KMT2B, ZEB2, ITGA6, KIDINS220, EP300, NAA15, CNGB3, ASXL3, VWDE, DHDDS, KCNT1, AKT3, CEP164, RAC3, SOX5, MSL2, PHIP, GDF11, TFAP2A, PPIP5K2, RORA, OR4A16, KDM5B, SRSF11, EIF3G, MYO3A, CFAP90, ZNF483, FBN1, AGO4, CNKSR2, IDE, ZNF107, EGLN2, HRAS, ACOXL, PNLIPRP2, CXXC1, MGA, DSP, FXYD5, MKX, SETD2, LRRC1, ERI1, AFF4, LMNB2, U2AF2, NAA10, CAMK2A, BSDC1, CSE1L, OR5B3, TOPAZ1, NFE2L1, TRAF7, TNRC6A, PAX5, PHF5A, BRPF1, KCNH1, ZNF644, FRMD5, NPR3, ADNP, KAT8, PTPRT, PAPOLG, ADARB1, PLEKHO1, GARNL3, DNMT3A, SON, PTPRR, MSH6, PDE4D, PABPC1, CSMD1, DNAH6, RESF1, SMARCA4, BCOR, HDAC8, APOBEC2, SRRM2, CDKL5, SVIP, OPHN1, STXBP1, PIK3CA, ARID2, ABL1, GNB1, KIF1A, CLASP1, GGNBP2, KLF7, CPSF7, GPHN, ANKRD17, GREB1L, HNRNPK, KRAS, DNM1L, PTEN, STAG2, PHF6, KANK2, LZTR1, ILF2, NFIX, NOS1, H4C5, GNAO1, ATP1A2, GABRG2, NARS1, NFE2L2, ZMIZ1, CTCF, SATB1, FARS2, KMT2C, SIRPA, POGZ, KCNC1, GRIA2, TCF4, OR10H1, H1-2, ATL1, MAST3, NKIRAS2, SETBP1, LAMP2, CHD4, ZMYM2, CYFIP2, H3-3A, SLC13A2, DDX3X, CPNE1, PPP2CA, PFKFB2, TRIM66, ZMYND11, RGS2, THUMPD3, SPOP, SULT6B1, BLTP2, PPP3CA, KCNQ2, DDX23, ARID1A, RAF1, EIF4G2, AMTN, H2AC8, WFS1, MORC1, ATG5, RNF20, NUDCD1, KCNT2, NUDCD2, CACNA1G, EGR3, SUPT6H, LRRK2, GPR173, CSDE1, SMARCA2, TAF1, NCOA2, RBM14, USP9X, ANKRD11, STYK1, CTNNB1, SYNCRIP, KMT2A, MAGEB2, SRCAP, ABCA5, TCEAL1, TTC21A, GALNTL5, GMNC, IFIH1, PPM1D, POM121L2, CA10, CTNND1, KDM6A, SPRY2, OR2T8, ZBTB20, EBF3, SRSF1, WAC, PIK3R2, COL4A1, ANK2, AAAS, KCNA2, HNRNPU, COG4, TEX10, SETD5, HEATR5A, NOS3, SIN3A, FGFR2, HUWE1, AKR1C4, MED12, GRIN2B, ZC4H2, PFKM, HIVEP2

Column: pnas.2404173121.sd04.xlsx-candidate_genes-Wang_ASD
Genes (133): DNMT3A, TNPO3, NCOA2, KRT34, NR4A2, TBL1XR1, C14orf39, MED13, KDM4C, GRIN2B, ASB17, PTPRR, ARID1B, ASH1L, DSCAM, POGZ, KMT5B, TAOK1, DEAF1, DCSTAMP, PUM3, ZNF233, PPP3CA, CLCN4, ANKRD27, LRRC1, PCDH19, MEF2C, SCN1A, TAF6, WAC, NEUROG3, ACOXL, SCN2A, TRIP12, MBD5, CPA6, CPZ, ADAM32, NUDCD2, CHD2, OR2T8, WDFY3, STPG2, CFAP90, SETD5, MECP2, C1orf105, KDM5B, PBX1, RALGAPB, SMARCC2, PAX5, BTBD16, PHF12, TLK2, MPHOSPH10, SLC6A1, TBR1, FAM149B1, JKAMP, SYNGAP1, FXYD5, SLF1, AMTN, CNTLN, PSMD12, KDM6A, CTCF, NALCN, NAA15, C6orf52, PHF21A, COPA, SATB2, HELZ, VWDE, CNGB3, DYNC1H1, MORC1, RORB, TMPRSS15, AGO4, AP5M1, AKR1C4, LRP10, EBF3, SPAST, ABCA5, RFX3, AGO1, ADNP, CSDE1, STXBP1, CERT1, CHD8, FRA10AC1, KCNQ3, CTNNB1, NF1, MROH2B, ANK2, PTEN, NPR3, MYT1L, GGNBP2, CUL3, TTC21A, PABPC1, KMT2A, PPM1B, PLAG1, SENP2, PAPOLG, MKX, CEP85L, NUDCD1, DDX3X, CENPU, DLG4, CCDC7, DYRK1A, FOXP1, MED13L, RNF17, ARHGEF9, NUCB2, RTF1, PRKD3, INTS2, NPVF, TSC1, PIK3CA

Column: pnas.2404173121.sd04.xlsx-candidate_genes-Wang_DD
Genes (511): ASIC3, GATA3, FUT7, ARIH1, HIVEP2, ZEB2, GABRG2, GRIA2, FBXW7, ASXL2, ATP1A2, CNOT3, PPP1CB, KCNMA1, GLI3, COG4, GMNC, PIAS2, RALA, PCGF2, MGA, CEP164, ATP1A3, STX1B, TCF4, SLC39A8, SLC19A3, UBTF, WDR37, IQSEC2, EFTUD2, SPEN, PRDM10, ACVR2A, HDAC2, CACNA1S, MN1, SMC3, CBX5, IK, ARID1B, PTEN, TFAP2B, MTCL3, CHD7, RYBP, TNRC6B, KMT2E, ZNF292, FOXRED1, MYCN, KRAS, MED13, LMBRD2, PTPRD, PRKAR1B, GALNTL5, SOS1, BCAS3, FBXO11, ARHGEF40, MTOR, NARS1, CBL, BMPR2, KDM5B, ZNF644, PSMD1, ARID2, ZNF200, ARCN1, ABL1, KCND3, SLC16A2, QRICH1, BRAF, CAPRIN1, GNAO1, ITPR1, ATG5, HUWE1, NFIX, WDR45, WDR26, NSD1, NONO, YWHAE, BRPF1, FGF12, TNPO3, PHF21A, KIF1A, YY1, KIF11, DERL1, ZNF207, PAFAH1B1, PLOD3, PIK3CA, JAG1, RBMS3, KCNH1, TRIP12, WDR5, PPP2R2B, DYNC1H1, SUPT6H, PRKCE, IMPDH2, EP300, YES1, DNMT3A, SLC2A1, OR10H1, SNAP25, KCNA1, SET, OR5K4, PDHA1, CSNK2B, NCOA2, SIRPA, AMIGO1, AP1G1, H1-4, RYR2, CACNA1G, BLTP2, BICD2, VCP, PLP1, PHF12, NSD2, PRPF18, PAK1, KCNT1, PABPC1, PRKD3, SPTAN1, FBN2, CHAMP1, DSP, SCN3A, CTNNA2, GRIN2B, MTIF2, SETBP1, SETD5, HCN1, CAMK2D, FBN1, ZBTB20, KMT2D, PIK3R1, GET4, CHD3, U2AF2, ATP6V1A, MAP3K7, CERT1, MAST1, CDC42BPB, HEATR5A, SCN1A, SCN8A, ZBTB18, EGR3, MARK2, DDX3X, GABRB2, AFF4, SH3GLB2, HRAS, STXBP1, CYP27C1, CXXC1, ZFHX3, SYNGAP1, AUTS2, MIB1, ABCC9, ERAP1, ZBTB34, SRRM2, SF3B1, SMC1A, TFAP2A, HNRNPU, HDAC3, PCK2, CACNA1C, CDC42, CNTRL, SDCBP, ADNP, POLR3B, CSNK2A1, PTPN11, KCNK3, NUCLEOLIN, FBXO28, SKI, CLTC, DLG4, TXLNG, SMARCB1, COL4A1, MIDEAS, ACTA1, SON, MYT1L, NTRK2, LOXHD1, MFN2, CLCN4, KLF7, KIF5C, PFKFB2, MAGEB2, KIF5B, MYO1E, IFIH1, CHD2, PAPSS2, TSEN2, SMARCE1, KCNE2, ZC4H2, TCF7L2, NR6A1, NFE2L2, FSHR, GNB1, H1-3, CEP85L, KDM3B, ANTXR2, SLC6A1, NPVF, SYT1, NAA10, SCN2A, TAOK1, ASH1L, MAP2K1, SUPT16H, MAST3, SPOP, KCNQ2, FGFR2, PALD1, GDF11, KDM5C, CDK13, RPS6KA3, H4C5, CAD, PTCHD1, SATB2, EZH2, STK38, SLC5A12, KDM1A, PLAU, DNAH12, KAT8, PBX1, KMT2B, CACNA1E, TUBGCP4, CUL3, EML6, PIK3R2, STAG1, ARHGEF25, MECP2, G3BP2, RAF1, PLCG2, NAA15, ZNF740, KMT5B, AK2, OPHN1, PCDH19, HK1, TRIO, HECW2, CCDC146, NFATC4, ZMYND8, HDAC8, KMT2A, ERF, KCNQ3, RORB, KCNB1, ZNF148, CSE1L, ASXL1, KCNT2, CDK8, PSAT1, GATAD2B, SIN3A, PSMC5, UNC80, DNAH14, OR5B3, EXT1, PCBP2, NF1, VAMP2, MED12, DDB1, UPF1, SPRY2, GNB2, CASK, SCN4A, PPP2CA, SLC18A3, DPF2, STON1-GTF2A1L, ANKRD11, TAF1, ZMYM2, TMEM106B, OR4A16, H2AC6, GABRA3, ATP5F1A, KDM6A, TRRAP, PDCD5, OGT, KAT6A, ZMIZ1, FOXP1, MPZ, BCOR, KCNC4, NIPBL, CTCF, TRIM66, PRPF8, MMGT1, DHDDS, PRKD1, NR4A2, SRSF1, SELL, ATN1, FGFR3, PPP2R1A, CHD8, PTCH1, SERPINB11, CHD4, PPP2R5D, MED13L, EEF1A2, PHF5A, SETD2, MBD5, PPM1D, RIT1, GNAS, GABRA1, CDKL5, KITLG, NFE2L1, ENTREP2, MSL2, DYRK1A, GNAI1, AFF3, HNRNPK, PUF60, KMT2C, EBF3, AGO4, AKT3, KANK2, TCF12, GRIN2A, ARID4A, KDM6B, NDUFB11, POM121L2, TAB2, EGLN2, MSI1, NOTCH2, H3-3A, TLK2, ZYG11A, RIF1, CAMTA1, LZTR1, KCNK9, PPFIA2, CBLL1, PSPH, CTNND1, BOD1L1, YWHAG, CD36, H2BC5, DOCK9, EHMT1, ATL1, ACTL6B, MYO3A, PRKAR1A, SOX5, VWDE, ARF1, PSMB2, DNM1L, SPTBN1, PPP3CA, FGFR1, SF3B2, TBL1XR1, GFAP, DEAF1, AFG3L2, COL6A1, WFS1, ATP6V1B2, TRIM41, PDE4D, SATB1, KAT6B, MAP3K12, KCNC1, MEF2C, KANSL1, CTNNB1, DPYSL5, POGZ, SRP54, ODC1, PHF6, TRAF7, USP9X, GPR173, CAMK4, WAC, KCNA2, CACNA1A, SVIP, NWD2, TCEAL1, SLC13A2, ATP2B2, TMEM63B, DDX23, OTX2, DCAF10, H1-2, SETD1A, NFIA, ERI1, HDAC4, H2AC8, CNKSR2, DDX6, SMARCA2, SPAST, CAMK2G, SRCAP, PACC1, SAMD9, H4C11, DNAH6, ARHGAP35, KIF2A, ASXL3, RESF1, TRPC4, STAG2, PBX3, ZNF483, USP7, FBXO8, MAPK8IP3, CNOT1, BRCA2, PYDC2, CREBBP, PHIP, ZMYND11, RAB5C, ARID1A, RAC1, GSK3B, GABRB3, FOXP2, PIP5K1C, AKT1, DNM1, SMARCA4, KIDINS220, RORA, MEIS2, NEXMIF, AGO1, NALCN, HSD17B10

Column: pnas.2404173121.sd04.xlsx-candidate_genes-AutismKB2
Genes (228): APOB, LRFN5, DSCAM, CNTN4, GABRA2, ABCA7, KLHL14, GAD1, FN1, HLA-DRB1, ANKRD11, RAB11FIP5, CSMD3, MICAL3, CHD7, KCNQ3, KCNT2, GABRB3, SEMA5A, RAPGEF4, HTR2A, MEF2C, FASN, PPP2R5D, SRBD1, CHD2, TCTN2, ATP1A3, GATA4, GPS1, CDKL5, EEF1A2, RTN4RL1, WDFY3, DENND10, ATP13A4, SYNGAP1, MED13L, UBR2, CYFIP1, ABCC5, CHD8, MARK1, SNX5, PIK3CA, SIN3A, MRTFB, DMD, NOC2L, SLC6A13, AVPR1A, ARHGAP32, EIF4E, PKDREJ, LZTR1, AHI1, VPS13B, TUBA1A, MAPK3, ANK2, DEAF1, IQUB, GRIN2B, ANTXR1, RELN, MYH11, PCDHB16, SLC6A3, NFIA, KIAA1217, SRRM2, PTEN, FOXP1, SLC6A4, CACNA1H, STXBP1, XPO5, EXT1, DRD4, TRAF7, DNAH10, SRGAP3, RBFOX1, MECP2, BIRC6, DUSP3, DENND5A, ASH1L, ANK3, GNAI1, SLC6A8, GNB1L, SLC6A1, SLC39A5, GRPR, ZNF804A, CACNA1C, CNTNAP2, JMJD1C, POGZ, BDNF, RPL35, DISC1, SCN1A, MEF2D, NSD1, TRAPPC14, RAB39B, EFR3A, VCP, SHANK3, C3, MYO1E, ITPR1, ANXA1, SOAT1, DYNC1H1, AUTS2, SETD2, P4HA2, ACAD10, UBE3A, CTNNA3, HRAS, ZNF774, NRXN1, TRIP12, FLNA, TBL1XR1, CHRND, GABRA5, PAX6, MPDZ, TRPV4, SETBP1, KCND3, ACTB, LRRC4, ASMT, SCN2A, CHD1, TGM1, STAT2, ADGRV1, LRP5, SLC34A1, LAMC3, CUL3, SETD5, MYH9, GRIA1, FEZF1, ZNF423, DRD3, TRRAP, NLGN3, DYRK1A, NLGN2, AHRR, TNRC6A, TM9SF4, REST, SFTPD, RYR2, BCKDK, ABCA13, NHS, SRPRA, MXRA5, SLC25A12, SPON2, MBD1, KIRREL3, PTPN11, CDK14, NLGN4X, ACHE, SCNN1G, SLC30A5, PRKD1, DENR, DNAH5, OXTR, MAOA, CD163L1, FMR1, APBA2, SHANK2, COPS2, PRKCB, ST7, GABRG2, MET, TRIO, C4B, NTF3, UPF1, MBD5, POLR2A, NEXMIF, KDM5B, TBR1, TSC2, IGSF9B, TTN, IL1RAPL1, EN2, LRP2, RGS12, PIWIL4, DNAH17, MDC1, TSC1, AP3B2, FOXP2, ACACA, MYT1L, GIGYF2, PBX1, SACS, NR2F1, MAP2K1, MYO15A, NF1, MIB1, KCNMA1, TMC4, KCNS1

Column: pnas.2404173121.sd04.xlsx-candidate_genes-BDgene
Genes (1137): PPP1R1B, CACNA2D1, RBMS3, PPP3CB, APOD, CEP162, HLA-G, DHX15, GUCA1A, NUMB, HTR1A, MAPK8IP2, GABRA5, ACE, ABCA13, PRKCE, FAM43A, CCDC190, DUSP6, ESR1, NCAN, OPTN, CACNG2, LAMB1, NCOR2, GTF3C5, CCL2, PARD6B, ZNF732, PSMB9, MALL, CREM, LHFPL3, RCOR1, LRTM3, SYN2, INPP1, LAMA3, SLC22A23, CAPN10, PRR5, PRODH, FSTL4, TM9SF2, TNR, NUF2, PSKH1, DGCR6, OR2Y1, PON1, DNAH14, GFI1B, RPA3, TLE4, NF1, OR5AS1, VAMP7, TSPAN8, NPAS3, GNRH1, HTR1D, NAV2, TFIP11, CHRNA6, IGF1, CCKBR, PLCG1, LGI1, FER1L6, RNF4, HPS4, FAAH, PMCH, UFSP1, NFIX, GSC2, GRIN1, KCTD1, HARS1, SEMA5A, MYT1L, HSP90B1, VAMP2, FAM149A, SLC20A1, GPC5, SST, KCNN3, ATRNL1, HTR3A, FZD2, DLG2, DCC, CFAP97, RAC1, ADCY2, CSMD1, ANXA1, DPYSL2, SSTR5, C10orf120, SYNGAP1, PLCXD3, ST8SIA2, SBNO1, CTNNA3, DSP, WHRN, CFAP46, GJA1, GABRG3, ANKS4B, ZNF277, SIRT1, HCRTR1, NEFL, NRXN3, ITGA9, MLC1, GJA8, KCND2, OTX2, NOS1, NUP107, NGF, CACNA2D4, NTRK3, SDK1, SEC63, NRG1, TM4SF19, NRXN1, BHLHE41, CDH7, RCAN2, DRD3, GRM4, LMAN2L, TAFA2, RPGRIP1L, ACAP2, PER2, FGFRL1, FBH1, SLC30A8, ADAMTSL3, SLC6A4, AKAP10, HTR1F, CLOCK, FABP7, LSM11, ACAN, NRXN2, SIGLEC6, LRRIQ3, CASP1, ROR1, ZNF804A, TCF7L1, FAM184A, CACNA1B, AGMO, SEL1L2, SEZ6L, HTR5A, ITIH3, CHRNA5, KPNA5, MTNR1A, BASP1, DLG3, ATF5, IL17RA, ARHGAP18, HS3ST4, INA, CHD1L, AKT1, IMPA1, PAWR, DNAH3, ADAM12, CNTN4, MAB21L1, INHBB, NR4A2, UBXN7, GCLC, RSRC2, SLC18A2, LAMP3, BMAL2, EDA2R, PRKAR1A, PIK3C3, ATAD3C, ZNF626, CREB1, OSBP2, GRIN2B, MB21D2, CSNK1D, EXTL1, ADCY9, RORB, BCL9, CMTM8, TAL2, CTSH, KCNQ3, PTPRO, ZDHHC19, KCNQ2, PDLIM5, BRD1, EPHA5, GPX3, GRIK4, TDRD7, CLDN16, B3GALT1, MBP, TMEM108, CHAT, ATP1A1, IFRD1, VWA3A, SRD5A1, NDST3, SLC39A3, CERS3, WDFY2, SACS, ST3GAL1, GNAS, INTS9, MED12, TRIM24, FLVCR2, BDNF, ZNF680, ASTN1, NTRK2, PTGFR, GRIK2, P2RX4, ALG10B, DPP10, PCSK5, TCN1, AURKB, ELK3, SIRAL1, NLRC5, RGS4, TACC3, ATF4, GABRR3, PAX8, CCDC148, GAD2, CHRNB3, CSNK1E, MAGI1, NDUFV2, PDE4B, GSTM1, MPPE1, FBN1, EIF2AK4, DOCK9, RBFOX1, PDE10A, PTPRN2, WWC1, TLR4, IMPA2, ATP1A2, CACNG5, RC3H1, UPK3B, GRIK3, KAT6B, THSD7A, MOV10L1, ATP13A4, ZNF490, DIRAS2, HES1, MMP3, GRIN3A, ZRANB1, OLFM1, BMAL1, EGR4, ALDH2, CD36, NR3C1, MACROD2, ANK2, FOXN3, GRM3, QDPR, IMMP2L, ZBED4, SLK, XIRP2, IFI44L, GRIN2D, BDH1, SPMIP5, WFS1, DSCAM, CHRNA9, EVA1A, RTN4, FAM216B, NCBP2, CARD16, LARGE1, EPDR1, PPP2R5C, EXOC3, NT5DC1, POU6F2, TCF4, ADRA1B, SP4, DLC1, NFIL3, MUC4, TFAM, UMOD, DRC5, GSPT1, IFNG, RIOK1, SYPL1, ANO2, UBE2E2, MYL12B, DGCR6L, CHCHD3, CLEC16A, ADM, DAB1, THRA, ZDHHC8, PKIA, EDAR, PPARGC1B, MGAT4A, AANAT, CACNB3, GNL3, CRH, INTS6, DAOA, PTPRT, DGKQ, CHMP1B, NPAS2, SNX13, GRM2, RUVBL2, LRATD2, TEDC1, SP8, TSNAX, SLCO3A1, MDGA1, PALB2, ACSM1, KIF26A, NAPG, CHRM3, C9orf50, CHRNA4, AHR, PSMG4, BRCA2, CNTN6, SEMG2, ZBTB20, INPP4A, TNF, ASMT, B3GALT5, POPDC1, EGR3, NR3C2, CRBN, PER3, BMP6, MUCL3, NOTCH4, SYNGR1, MYO18B, ACOXL, TAAR1, DLG1, ADRA2A, SNAP29, ANKRD35, GAD1, RNPEPL1, OR1B1, IRF8, FOXO3, CGRRF1, PHF8, ZHX2, TSPYL4, CPN2, TPP2, MFSD11, PENK, SLC22A16, TRIML2, WIPF1, SERPINA11, RAD18, FEZ1, GRN, NFIA, TBXAS1, TIMELESS, CALHM6, ARV1, MAOB, TMEM222, AUTS2, CHRM4, WDR1, WDR7, GPR87, SERPINA12, GDNF, PKIB, BET1, ZXDC, CCK, TOM1, SLC6A3, ADRB2, HTR3B, SGCG, ADCY8, VRK2, GLRA1, EGR2, COMT, MTHFR, XKR4, CHRFAM7A, ADSL, PCNT, KCTD12, NR2E1, HTR4, HECW2, ZPR1, GABRA1, SACK1F, CSRNP2, NME7, SLC12A6, NEFM, FABP3, ALKBH8, ATXN1, NRGN, DNAJC16, TCF7L2, GJA5, FMO5, ITK, QKI, EXOC4, NOS3, GSK3B, PPP2R2C, CIDEA, ACAA2, CMIP, CPED1, GLI3, EDARADD, ATP6V1G1, COL28A1, SLC6A2, HCAR3, ABHD2, SLC1A4, PVRIG, RELN, ERC2, HOXA3, AVPR1B, DIP2C, BDKRB1, PARVB, SOD2, GSTT1, CRIM1, KRT75, BTBD16, FBXO28, HTT, RSPO4, CTLA4, GABRB2, GABRA3, DGKH, PILRA, DYNC1I1, SVIL, ZNG1A, CRHR2, PLA2G6, WDR53, PALM3, MMP16, PPP3CC, CCDC102B, OXTR, TPST2, GCLM, OPA1, PTRH2, GNA12, SIVA1, CDV3, CHRNB2, LRRC15, NPTX1, USP31, TENM2, YWHAE, DDO, GPX6, CUX2, ACP6, CHCHD5, CHRNA7, BAZ2B, DCAF6, ZKSCAN4, CCP110, NCAPD3, FGF12, DOCK3, UBE2L3, TGM2, PROK2, FYTTD1, MCHR2, ZNF563, POMGNT2, TH, STK39, KCNMB2, MMP9, MED12L, PPP1R9A, DAO, ZNF236, SCN7A, ZNF678, MTHFD1, STX12, CAMK2A, CREBBP, LMBR1L, XXYLT1, ARNT2, CACNA1S, ANO3, HSPA5, ANKRD16, CHRNA10, ELAVL2, ZNF385D, SLC1A2, CHRNB1, CPEB1, AHRR, AEBP2, CLTC, VAPA, LRRC36, ATP6V1H, GLI2, CHRNA3, GBE1, CCDC68, KHDC1, CPQ, AGTR1, VIP, CDH13, CHRM5, TUBA1B, CHRNA2, CTBP2, CRY2, TUBA8, NRG3, ITGB8, ABCC12, PRIM2, TRIM26, CDH15, NUP214, RNASE4, CDHR3, DIO2, PIK3C2A, NT5DC4, MIPOL1, TACR1, TAAR6, ADORA2B, DPY19L1, ERBB4, FST, CMKLR1, PRSS55, DRD1, IGFBP7, YY1, PRSS35, NMUR2, XBP1, ABCG1, KLHL20, ZNF536, RORA, ZWINT, FAR2, CYTH4, JCAD, KMT2E, HGFAC, GNB1L, GRIN2A, SNAP25, AQP8, DIO3, CHRNA1, HSP90AA1, P2RX7, CXCL12, TRIO, GSS, TRHR, TYR, CLIP1, OPCML, EVC, TPH1, ERCC4, SNX4, GFAP, POLN, UFD1, RASGRF2, TBC1D22B, PREP, ZAN, ADSS1, DGKB, CNR2, TENM4, TCERG1L, ZNF274, ZIC2, SLC2A9, OXCT1, GABBR2, RABGAP1L, CD276, TRAIP, TNRC6B, VCL, ESS2, SLC1A1, ARHGAP15, PNOC, SH3RF3, CCDC92, DISC1, RPTOR, CROT, CEP170B, APOB, CHRNB4, TAS1R3, CADM2, NUDCD1, PI4K2B, GALNT13, AFF1, PLXNA2, SYNJ1, MTOR, CDC25B, IL1RN, NPHP4, GNAI2, GNAZ, CRHBP, IRF2BP2, SHANK2, MC5R, IFT88, NEK4, SRR, PRPF18, FIG4, ITGB6, PRKCZ, DST, MCHR1, NWD2, CIT, HTR2A, KLHDC1, CUL1, DTNBP1, GSTZ1, HMGXB4, LRRFIP1, CAMKK2, SLC25A21, RGS7, DYNC2I1, KNTC1, RABEP1, ZDHHC13, S100B, DOK5, PTPRZ1, PLCL2, HCRTR2, CEP72, CHL1, NXN, PLA2R1, TRANK1, MAOA, IL2RB, CNTNAP5, PI4KA, YWHAH, HEPACAM2, GPR50, CTNND2, TBP, SLU7, GRIK5, METTL21C, LRP2BP, OBI1, FKBP5, BCL11A, PICK1, LRP8, ROR2, THSD4, DDX18, TTC27, FARP1, SLC14A1, HSPA1A, ALOX12, RGMA, SHISA9, GEMIN2, ARHGEF5, KIF5B, TPP1, CCDC69, PRLR, TPH2, PITPNM2, PSPC1, SNCG, TAAR8, PLEKHA5, CSF2RB, CEP85L, CACNB2, FZD3, SLIT3, TRRAP, RFX4, TRH, SYNE1, SLC9A3, BCR, TULP4, GABRB1, CDK13, TIPIN, ABCB1, RGS17, JAK1, ATP1A3, PPP2R2D, ADCYAP1, SPRED1, JAM3, TSHR, SPATS2L, IL1B, MYH14, CABIN1, ARID1B, SPTLC1, GRIP1, NOTCH3, CFAP57, THSD7B, HTR6, APOE, DYNC1H1, NQO1, CHN2, LMLN, TNK2, FOXP2, PLD1, NAPEPLD, NCAM1, NCKAP5, PTPRE, ADRA2C, LIMS2, RTN4R, CCDC50, KLK8, ADRA1A, PALLD, BABAM2, SPAG16, CPB2, ROBO2, FGFR2, PRKACB, KRT3, ZFYVE21, FAM110B, ZNF74, HTR1E, UTP14C, DBH, ZSCAN31, KCNIP4, TACC2, DPP6, TEAD1, XRCC4, RIN2, MRTFB, POLE2, ADAM18, CAMKMT, SLC17A3, TP53I3, NAMPT, TRIM9, NAALAD2, CARTPT, MAPK10, FAM3C, HNRNPC, MPC2, CDC42BPB, SMCO1, PHF20, PLCG2, PBRM1, OLFM3, HTR7, SNX24, SLC4A11, SEMA3D, TSPO, POU3F2, DGCR8, HS6ST2, COXFA4, PDE4D, AS3MT, PRKAG2, SCN8A, ID1, FSTL5, SNAI1, GRK3, UPP1, ATXN7L1, PLA2G1B, CACNA1C, TFRC, TRAPPC12, OR3A1, SORCS2, MBNL1, MTR, LGI2, ABCC11, KIF13A, RAD51B, USP46, CACNG1, DRC2, RNF144B, ARRB2, IRF2, GABRR1, SSTR1, NIPBL, ALG9, SGCZ, BCL2L11, MED15, TIAM2, AKR1D1, ITPRIPL2, LNX1, LMOD3, SNTG2, CSMD3, CACNA1E, EGR1, LPIN1, ADGRA2, NTSR2, DPY19L3, VIPR2, PTPRD, TLL2, MEOX2, CFAP77, NCK2, GNAL, SLC15A1, PIP4K2A, HMG20A, HDAC9, TRPM2, PPFIA1, DRD5, PCDH15, P2RY13, NEK5, DDX27, GFRA1, NDE1, CYRIB, FBXO38, SLC18A1, DRD2, ADARB1, PHETA1, INO80, NEK7, RBM23, KCNH7, NALCN, MTMR3, ACTR3B, ASTN2, IL6, SLC5A12, DYNLT2B, HNF4A, RGS5, STK24, ATP6V0D1, POPDC3, LSG1, FRMD3, VEPH1, AGT, CHRM2, COX10, VAMP3, LRRC74A, TMEM132E, FBLN2, CNNM4, CCBE1, RYR2, MYL12A, PPP2R5D, MAD1L1, SVEP1, VKORC1L1, CACNA1D, ZMIZ1, GCH1, PNLIPRP1, MAP2K6, TAOK2, GRID1, CMA1, MUC16, NPPB, PPARD, PROKR2, KIF13B, SPR, INS, FAM107B, SRD5A2, LINGO2, COL11A2, GRIA3, PTGR2, OC90, LRR1, GNB3, TRIB1, GPR78, GABRA6, BCL2, NT5C2, GRM7, COBL, TPX2, NCALD, CRHR1, PER1, EBF1, MYOM3, CAP2, DRD4, TRPC4AP, AFG1L, GGTA1, GRIA1, SURF6, RNF212, LMO3, PIK3CG, IMPG1, PRR16, SAMD9, PLD5, ITIH1, CAGE1, ACSM2A, GABRB3, KCNK10, NAA38, TXNL1, HCAR2, DDX55, MARCO, NRIP1, ATP2A2, ST13, IL10, TCAF1, HLA-A, SCML4, JAZF1, STEAP3, SAMD9L, DBP, PARVG, TDRD9, ATP6V0A2, MYO5B, PFN4, PPP2R2A, IFT81, SETD4, PTBP2, SLC6A5, CBR3, DDC, FAM20B, HTR2C, NR1D1, ATP1B3, EGFR, DIAPH1, GABRA4, IL15RA, CTTN, BDKRB2, NNMT, PIK3R1, SAMSN1, ALDH9A1, GLDN, NTS, WWOX, OR4X2, CHRM1, CDKN2A, LEPR, LRBA, DRP2, PRKN, TFAP2B, HSF2, CSNK2A1, HLA-B, TMEM151B, TAB2, CRY1, PPP1R2, ZNF284, CNR1, ASAP1, CFAP69, NAT1, FYN, ANK3, RLF, ADAMTSL1, KAT5, IGH, MAGI2, CHN1, GLT8D1, NPFFR2, TMEM217, SERINC1, MYOZ1, RFPL4B

Column: pnas.2404173121.sd04.xlsx-candidate_genes-Coe_NDD
Genes (252): CTCF, AHDC1, PTCHD1, SPAST, TCF20, CDK13, SNX5, ZMYND11, EFTUD2, ABI2, QRICH1, EHMT1, EGLN2, KANSL1, WDR26, FOXP1, MYT1L, POGZ, RAC1, TRIP12, TAB2, SMARCA4, CBL, KIF5C, TMEM178A, WDR45, WDFY4, PPP2R5D, DYRK1A, RRP8, MSL3, HNRNPU, DNMT3A, UPF3B, CSNK2A1, PRPF18, SF3B1, SETD1B, CHD3, SLC6A1, DSCAM, AUTS2, CACNA1E, ANK2, CNKSR2, SYNCRIP, SMC3, ASH1L, CUL3, DLG4, SNAPC5, MED13L, SETD5, GABRB2, SYNGAP1, KCND3, SMARCD1, SRCAP, FOSL2, AGO4, STARD9, TRAF7, GLRA2, NFE2L3, YWHAG, KIF1A, SATB2, PLAC8L1, CAPN15, PHF12, NAA10, SMARCA2, PIK3CA, VEZF1, HIVEP3, CHD7, GATAD2B, AQP10, KCNC1, SPEN, ENO3, ARID1B, NR4A2, KMT2A, SIN3A, IQSEC2, SCN8A, SMC1A, TLK2, KAT6A, TNPO2, MEF2C, PACS1, DDX3X, SHISA6, FOXP2, TMEM42, PPM1D, PHF21A, PDHA1, POU3F3, KCNQ2, BTF3, RPL26, ASXL1, WAC, LARP4B, VCF1, DYNC1H1, ITPR1, HDAC8, HIVEP2, NSD1, SET, EEF1A2, CHD8, TNPO3, TAOK1, USP9X, MEIS2, KMT5B, PRKD1, HECW2, FOXG1, DVL3, TBR1, PPP1CB, NAA15, ADAP1, UNC80, ACHE, LEO1, RFX8, ODC1, CDC42BPB, RAB11A, PHIP, CREBBP, RYR2, FBXO11, U2AF2, CTNNB1, H2AC6, ADNP, SHANK3, BCL11A, CNOT3, MTF2, STXBP1, PURA, VAMP2, SOX5, PSMG4, TRRAP, ZNF292, SETBP1, PDK2, TNRC6B, MYO1E, IRF2BPL, ZBED8L, HUWE1, TRA2B, CASZ1, ZC4H2, CDKL5, SMAD4, KCNJ6, KIF11, PAPOLG, NR2F1, CERT1, WDFY3, ARID2, ACTC1, SON, MECP2, TCF4, KCNS3, AGO1, DLX3, NFIX, TAF1, GNAI1, CHAMP1, CLASP1, PRR12, SYT1, TRIO, KMT2C, PLK5, HNRNPD, GRIN2B, STC1, ZBTB18, GABRB3, SETD2, YTHDF3, KCNH1, NONO, ANKRD11, H1-4, DNM1, CAPRIN1, MAPK3, KDM5B, AGAP2, NSD2, SUSD4, SPRY2, PPP2R1A, CLTC, BRAF, MBD5, TCF12, CHD4, EBF3, DEAF1, SRSF11, ZBTB7A, PBX1, SRRM2, KDM6A, C2orf42, CASK, PUF60, WDR87, SCN2A, PRKCA, AGO3, GNAO1, KDM6B, MAP2K1, ASXL3, BRPF1, PTEN, PHF3, TCF7L2, EP300, CHD2, ZBED11, KAT6B, CABP7, ANP32A, HMGXB3, PTPN11, NEXMIF, KCNQ3, PACS2, RAI1, SKIDA1, TBL1XR1
